Paper: PMC3592476 (part 1 of 3)
Gene lists read by software from the paper's tables and supplementary files (Rummagene). Names were converted to human gene symbols, whatever the organism studied; row order is not kept.

Column: supp_gks959_nar-01501-x-2012-File009.xls-90_min_TsA_vs_90_min_EtOH-ensembl_gene_id
Caption: Supplementary Data
Genes (2061): AAR2, AARS1, AARS2, ABCF1, ABHD14A, ABHD17B, ABTB1, ACAA1, ACAD8, ACBD3, ACOT1, ACOT2, ACOT4, ACSL3, ACTMAP, ACTRT3, ADAMTS1, ADAP1, ADAP2, ADIPOR1, ADISSP, ADM, ADM2, ADNP, ADO, ADPRM, ADRB2, ADSS2, AEBP2, AFF1, AFTPH, AGAP3, AHR, AIDA, AIMP2, AIP, AIRIM, AK4, AKAP11, AKAP17A, AKIRIN2, AKR7A3, AKTIP, ALAS1, ALDH1B1, ALDH3B1, ALDH6A1, ALDOA, ALG3, ALKAL1, ALKBH1, ALKBH2, ALX1, AMD1, AMER1, AMZ2, ANAPC11, ANAPC13, ANG, ANKFY1, ANKRD13A, ANKRD13D, ANKRD27, ANKRD35, ANKRD37, ANKRD49, ANKRD55, ANKRD9, ANTKMT, ANXA1, AOC1, AP1G1, AP1M1, AP3M1, AP5S1, APAF1, APBA3, APCDD1, ARFGAP2, ARFGAP3, ARHGAP30, ARHGAP9, ARHGEF10, ARHGEF2, ARHGEF3, ARHGEF39, ARID1A, ARID3B, ARID4A, ARID4B, ARID5B, ARK2N, ARL4A, ARL6IP1, ARMC5, ARMCX6, ARRDC4, ARSD, ARV1, ASB1, ASB8, ASCC2, ASCL2, ASF1A, ASNSD1, ASPHD2, ASTE1, ATF3, ATF5, ATG101, ATG16L1, ATIC, ATN1, ATP11B, ATP13A1, ATP1B3, ATP2C1, ATP5IF1, ATP5MC2, ATP5MG, ATP6V1A, ATP6V1B2, ATP6V1C1, ATP6V1G2, ATXN1L, ATXN7L2, AUNIP, AVPI1, AXIN1, AZU1, B3GALT4, B3GALT6, B3GNT2, B3GNT8, B4GALT7, B4GAT1, BAG3, BAG4, BAG5, BAMBI, BATF3, BAZ1A, BBS12, BCCIP, BCDIN3D, BCL2L1, BCL3, BCL6, BCL7B, BCOR, BCS1L, BDP1, BEST1, BEX1, BFAR, BHLHE22, BHLHE40, BICD2, BLCAP, BLM, BLOC1S6, BLVRA, BLVRB, BMF, BMP8A, BMP8B, BMS1, BNIP1, BNIP3L, BOLA3, BORA, BORCS7, BPNT2, BRD2, BRD9, BRF2, BRICD5, BRIX1, BRMS1L, BRPF3, BTBD6, BTG3, BTN2A1, BYSL, C12orf76, C14orf93, C17orf58, C18orf54, C19orf12, C1orf52, C1orf53, C1orf74, C2CD2, C2CD2L, C2orf42, C3AR1, C4orf33, C4orf46, C6orf120, C6orf136, C8orf33, C8orf76, C9orf40, C9orf85, CA11, CABIN1, CABLES1, CALM1, CALM3, CALU, CAMLG, CAMTA1, CAND2, CAPN15, CAPN7, CARD19, CARD6, CASP3, CAST, CASZ1, CAVIN3, CBL, CBS, CBX1, CBX3, CBX4, CBY1, CCAR1, CCDC106, CCDC112, CCDC12, CCDC137, CCDC174, CCDC28A, CCDC47, CCDC59, CCDC6, CCDC71, CCDC86, CCDC92, CCL2, CCM2, CCNA1, CCNB1IP1, CCNB2, CCNC, CCND3, CCNDBP1, CCNYL1, CCP110, CCR1, CCS, CCT8, CD248, CD302, CD36, CD44, CD46, CD6, CDC20, CDC25A, CDC34, CDC42EP3, CDC42EP4, CDC42SE2, CDC7, CDCA2, CDK20, CDK9, CDKN1A, CDKN2AIP, CDKN2C, CDKN2D, CDO1, CDR2, CDS1, CDT1, CEBPB, CEBPD, CEBPE, CEBPG, CELF1, CELF2, CENATAC, CENPA, CENPB, CENPK, CENPM, CENPV, CENPW, CEP120, CEP135, CEP164, CEP19, CEP55, CEP68, CEPT1, CFAP184, CFAP20, CFAP68, CGRRF1, CHCHD4, CHCHD5, CHCHD7, CHD7, CHKA, CHMP1B, CHMP2A, CHPT1, CHRNB1, CHST10, CHTOP, CIAO1, CIBAR1, CIDEB, CIPC, CKS2, CLASRP, CLBA1, CLDN12, CLDN14, CLDN15, CLDND1, CLEC18C, CLK1, CLK2, CLK3, CLK4, CLN3, CLN8, CLP1, CLPTM1, CMIP, CMSS1, CMTM3, CMTM7, CMTR2, CNEP1R1, CNN2, CNOT8, CNST, COIL, COMMD10, COMT, COPS2, COPS4, COPS7A, COQ10B, COQ2, CORO1A, CORO1C, COX10, COX19, COX6B1, COX8A, CPAP, CPD, CPEB2, CPEB4, CPNE3, CPNE8, CPSF4, CRACDL, CREB3, CREG1, CRIP1, CRLS1, CRY2, CRYZL1, CS, CSF1R, CSF3R, CSGALNACT2, CSNK1D, CSRNP1, CSRNP2, CSTF1, CSTF2, CSTF3, CTCF, CTDSP1, CTDSP2, CTDSPL, CTDSPL2, CTNNB1, CTR9, CTSC, CTSH, CTTNBP2NL, CTU1, CUTA, CX3CR1, CXCL8, CXCR2, CXCR4, CYB5R1, CYB5R2, CYC1, CYP1B1, CYP2C9, CYP46A1, CYREN, CYTH1, CYTH2, DAAM1, DAB2, DACT3, DAGLA, DAPP1, DBN1, DBP, DCAF13, DCAF16, DCAF4, DCAF6, DCK, DCLRE1A, DCLRE1B, DCLRE1C, DCUN1D3, DCXR, DDA1, DDB1, DDI2, DDIAS, DDIT4, DDRGK1, DDT, DDX19A, DDX20, DDX21, DDX28, DDX59, DDX6, DDX60, DECR2, DEDD, DEPDC5, DEPDC7, DESI2, DFFB, DGCR8, DHRS9, DHX16, DHX29, DHX35, DHX40, DIAPH1, DIDO1, DIMT1, DIPK1B, DIPK2A, DIS3, DISP1, DLL1, DLX1, DMAC1, DMRT3, DMRTA2, DNAAF2, DNAAF4, DNAJA4, DNAJB1, DNAJB11, DNAJB12, DNAJB14, DNAJB2, DNAJB4, DNAJB6, DNAJC11, DNAJC14, DNAJC17, DNAJC25, DNAL4, DNASE2, DNM1L, DNMT1, DOCK8, DOK2, DOLK, DOLPP1, DPM1, DPP7, DRG2, DSTYK, DTL, DUS3L, DUSP1, DUSP10, DUSP12, DUSP23, DUSP28, DUSP3, DUSP6, DYM, DYNC1I2, DYNLRB1, DYNLT3, DYRK2, DZANK1, E2F2, E2F6, E2F8, EBAG9, ECHDC1, ECHDC2, ECM1, EDEM3, EEIG2, EFCAB14, EGR3, EHD4, EI24, EID2B, EIF1, EIF2B2, EIF2S1, EIF3M, EIF4E2, EIF4EBP2, EIF5, EIF5A2, ELAVL1, ELF2, ELF4, ELMO1, ELMO2, ELOVL4, ELP2, ELP6, EMILIN2, EML3, EMP3, ENOPH1, ENTR1, EOLA1, EOLA2, EPB41L3, EPC1, EPN1, EPOR, ERAL1, ERC1, ERCC1, ERI3, ERLEC1, ESCO2, ETS2, ETV3, EXOC1, EXOC8, EXTL2, F11R, F2RL3, FADD, FAF1, FAHD1, FAM107B, FAM117A, FAM120AOS, FAM120B, FAM124B, FAM131A, FAM174A, FAM181B, FAM209A, FAM241B, FAM3A, FAM43A, FAM53C, FAM91A1, FANCD2, FANCE, FASTKD3, FASTKD5, FBXO3, FBXO31, FBXO32, FBXO33, FBXW4, FCRLB, FDXR, FEM1A, FERMT3, FES, FGFR1OP2, FGL2, FGR, FHIP2A, FICD, FIGNL1, FIZ1, FKBP1A, FKBPL, FLAD1, FLI1, FLOT2, FLRT1, FLT3LG, FMC1, FOS, FOXD2, FOXD4, FOXD4L1, FOXJ2, FOXO3, FOXP1, FOXP2, FOXRED2, FRS3, FUBP3, FUCA1, FUS, FXR1, FXR2, FXYD5, FZD9, G0S2, G3BP2, GADD45A, GADD45B, GALR2, GALT, GANAB, GAR1, GATAD2B, GBE1, GBP4, GBP5, GCA, GCAT, GCC1, GCNT1, GDE1, GEMIN4, GEMIN7, GET1, GFI1, GFM2, GFPT1, GGCT, GGCX, GHRL, GIMAP6, GINS3, GIPC1, GLRX, GLRX3, GLRX5, GLT8D1, GMCL1, GMEB1, GMEB2, GNAQ, GNE, GNL3, GNPDA2, GOLGA7, GOLM2, GOPC, GOSR1, GP9, GPANK1, GPATCH3, GPBP1, GPER1, GPR132, GPR137, GPR3, GPR65, GPR68, GPRC5C, GPSM3, GPX1, GPX7, GRAMD2B, GRAMD4, GRAP, GRPEL2, GRWD1, GSDMD, GSKIP, GSPT2, GSTP1, GSTZ1, GTF2H3, GTF3C4, GTPBP6, GUCD1, GZF1, H1-0, H2AX, HABP4, HADHB, HAUS6, HBEGF, HCFC1, HCST, HDAC3, HDAC9, HDDC2, HDIP1, HEATR5B, HELLS, HELZ2, HERPUD1, HEYL, HGS, HIC2, HIF1A, HIGD1A, HILPDA, HINFP, HINT2, HIRIP3, HK2, HLA-DMA, HLA-DRA, HLTF, HLX, HM13, HMGN4, HNRNPL, HNRNPLL, HNRNPUL1, HOXA10, HOXA13, HOXA5, HOXA9, HPDL, HPF1, HPS1, HPS4, HPS6, HROB, HSF1, HSF2, HSPA13, HSPA1A, HSPA1B, HSPA1L, HSPA5, HSPD1, HYCC2, HYLS1, IAH1, IBA57, ICA1, ID1, ID2, IDH1, IDI1, IER5, IFI16, IFIT2, IFNGR2, IFRD1, IFT20, IFT57, IKZF4, IL10RA, IL1RN, IL23A, IL27RA, IL5RA, ILF3, IMP3, IMP4, IMPDH1, INAVA, INCENP, ING1, ING2, ING3, ING5, INHBE, INO80C, INPP1, INPP5D, INPPL1, INSIG2, INSR, INTS12, INTS13, INTS3, INTS5, INTS9, IPPK, IQCB1, IRAK1BP1, IRF2BP2, IRF5, IRF7, IRF9, IRX3, ISG15, ISG20L2, ISL2, ITGB1, ITSN2, JADE1, JADE2, JMJD1C, JMJD8, JUND, KAT2A, KATNA1, KBTBD11, KBTBD2, KBTBD3, KBTBD4, KBTBD6, KBTBD8, KCNK12, KCNMB1, KCTD10, KCTD20, KCTD3, KCTD5, KCTD6, KDELR1, KDELR2, KDM5B, KDSR, KEAP1, KHNYN, KHSRP, KIF14, KIF3B, KLC4, KLF10, KLF11, KLF13, KLF15, KLF2, KLF4, KLF6, KLHDC10, KLHL15, KLHL18, KLHL28, KLHL35, KLHL8, KLK1, KMT2A, KNSTRN, KPNA1, KPNA2, KPNA3, KPNA6, KRIT1, KRT10, KRTCAP2, KYNU, LAMA5, LAMP2, LANCL2, LARP4, LARS2, LBR, LCA5, LCMT2, LCP1, LDLR, LEO1, LEPROTL1, LFNG, LHX2, LIG3, LILRA2, LIMA1, LIN52, LINS1, LLGL1, LMNB1, LPAR2, LPAR6, LPCAT2, LRATD2, LRG1, LRIF1, LRRC41, LRRC42, LRRC8D, LRSAM1, LSM8, LSR, LST1, LTA4H, LTB, LTN1, LUC7L, LUC7L3, LY6G5C, LYRM2, LYSMD4, LZTR1, LZTS2, MACIR, MAFG, MAGOH, MAN2B2, MANBAL, MAP10, MAP1LC3B, MAP1S, MAP3K11, MAP3K6, MAP3K7, MAP3K8, MAP4K1, MAP4K2, MAP6D1, MAPKAPK3, MAPKAPK5, MARS2, MAT2B, MATK, MAU2, MAX, MBD6, MCAT, MCFD2, MCL1, MCRS1, MCTP1, ME1, MED16, MED20, MED26, MED6, MED7, MED8, MEF2D, MEPCE, MESP1, METRNL, METTL1, METTL18, METTL22, METTL9, MFAP1, MFF, MFNG, MFSD2A, MGAT1, MGAT2, MGST1, MGST2, MICU1, MID1IP1, MIGA2, MINDY3, MIOS, MIS12, MKNK2, MKRN1, MKRN2, MLKL, MLST8, MLX, MMAB, MMD, MMUT, MNDA, MNT, MOAP1, MOB4, MOCS1, MOCS3, MOSPD2, MPC1, MPV17L2, MRFAP1L1, MRFAP1L2, MRPL14, MRPL20, MRPL27, MRPL32, MRPL35, MRPL44, MRPL47, MRPL54, MRPL55, MRPS14, MRPS18B, MRPS2, MRPS22, MRPS33, MS4A14, MS4A6A, MSANTD4, MSH2, MSRB2, MT1E, MT1F, MT1G, MTERF1, MTERF3, MTF1, MTFMT, MTFR1, MTFR2, MTHFR, MTHFS, MTIF3, MTLN, MTM1, MTMR6, MTMR9, MTPN, MTREX, MTRF1L, MTRFR, MTRR, MUC1, MUTYH, MXD1, MXD4, MYADM, MYC, MYEF2, MYL5, MYLIP, MZF1, NAA30, NAA50, NAA60, NACC2, NAGPA, NAIF1, NAIP, NAPB, NAPRT, NBPF1, NCEH1, NCF4, NCK1, NCKAP1L, NCOA2, NCOA5, NCOA7, NCSTN, NDEL1, NDUFA3, NDUFAF5, NDUFAF7, NDUFB11, NDUFB2, NDUFB4, NDUFB6, NDUFC1, NECAP1, NEDD4, NELFCD, NENF, NEU1, NFATC2IP, NFIL3, NFKB1, NFKBIA, NFKBIE, NFKBIZ, NFRKB, NFX1, NGRN, NHERF1, NICOL1, NIF3L1, NINJ1, NINJ2, NIPA2, NKAP, NKAPD1, NKRF, NKX3-2, NLRP12, NLRP3, NLRX1, NMD3, NME3, NME6, NOA1, NOC3L, NOD2, NOL8, NOLC1, NOP10, NPAT, NPC1, NR1H2, NR2C2, NR2C2AP, NR4A2, NRDE2, NRROS, NRSN2, NSD1, NSD3, NSMCE1, NSMF, NSUN4, NT5C, NT5DC3, NTAQ1, NUBP1, NUDC, NUDT1, NUDT15, NUDT2, NUDT21, NUP133, NUP153, NUP214, NUP43, NUP58, NUP62, NVL, NXF1, OARD1, OCEL1, OCIAD2, ODC1, OFD1, OGFOD1, OLIG2, OPA3, OPLAH, ORAI3, OSBPL11, OSBPL5, OSGIN2, OSR2, OTUB2, OTUD1, OTUD6B, OXLD1, P2RX4, P2RY2, PAF1, PAG1, PAK1IP1, PAK4, PALB2, PALM, PAM16, PANK2, PANX2, PARS2, PATZ1, PBDC1, PBRM1, PCBP2, PCDHB2, PCDHB5, PCED1B, PCGF1, PCGF6, PCIF1, PCK2, PCMT1, PCNT, PCNX1, PCYOX1, PDCL, PDE3B, PDE4B, PDE9A, PDGFD, PDK4, PDPK1, PDZD8, PEBP1, PEDS1, PELO, PES1, PEX1, PEX11B, PEX13, PGAP2, PGBD2, PGBD4, PGGT1B, PGM3, PGP, PGRMC2, PHAF1, PHB1, PHETA1, PHF11, PHF13, PHF14, PHF19, PHF20L1, PHLDB1, PHTF2, PI4KB, PICALM, PIERCE1, PIEZO1, PIGA, PIGC, PIGM, PIGP, PIGU, PIK3C2A, PIK3CG, PIK3R4, PIM1, PIP4P1, PIP4P2, PITHD1, PITX1, PKNOX1, PLA2G15, PLAGL1, PLAGL2, PLAU, PLCB2, PLD3, PLD6, PLEKHB2, PLEKHF1, PLEKHG3, PLEKHG4, PLEKHG5, PLEKHH3, PLEKHM2, PLEKHO1, PLEKHO2, PLIN3, PLK3, PLK4, PLOD3, PLPP7, PMAIP1, PMM1, PNMA3, PNO1, PNPLA8, POC5, POFUT2, POGZ, POLB, POLDIP3, POLE4, POLG2, POLM, POLR1B, POLR1C, POLR1E, POLR1F, POLR1G, POLR2A, POLR2B, POLR3A, POLR3H, POT1, POU4F1, POU4F2, PPAT, PPFIA4, PPHLN1, PPM1B, PPM1D, PPM1M, PPP1R10, PPP1R11, PPP1R15A, PPP1R15B, PPP1R3C, PPP1R3E, PPP2CB, PPP3R1, PPRC1, PPTC7, PRAM1, PRC1, PRDM1, PRDM8, PRDX5, PRKAB2, PRKDC, PRMT2IP, PRPF40A, PRPS2, PRR14, PRRG1, PRSS8, PRUNE1, PSAP, PSMA2, PSMB6, PSMB8, PSMC3IP, PSMC6, PSMD14, PSRC1, PTBP1, PTCD1, PTDSS2, PTGER4, PTGS2, PTPN1, PTPN12, PTPN22, PTPN7, PTRHD1, PTS, PTTG1IP, PURB, PXDN, PYCARD, PYCR1, PYCR2, PYM1, PYROXD2, QKI, QNG1, QRICH1, QTRT2, RAB11A, RAB11FIP1, RAB21, RAB29, RAB35, RAB5C, RAB6B, RAB8B, RAB9A, RAE1, RALB, RANBP10, RANBP6, RAP1A, RARS2, RASAL3, RASSF1, RBL1, RBM10, RBM14, RBM15, RBM18, RBM22, RBM23, RBM26, RBM33, RBM38, RBM39, RBM43, RBM4B, RBM5, RC3H2, RCAN1, RCC2, RCCD1, RCN1, RCN2, RDH13, REC8, RECK, REEP4, RELB, RELCH, RET, REV1, REXO5, RFC1, RFC3, RFWD3, RFX1, RGS16, RGS19, RGS2, RHOG, RHOQ, RHOT1, RIMOC1, RIMS3, RING1, RINL, RIOK2, RIOK3, RIPK3, RLF, RLIG1, RMC1, RMDN3, RMI1, RMI2, RNASEH1, RNASEK, RNASEL, RND3, RNF103, RNF114, RNF126, RNF13, RNF135, RNF145, RNF146, RNF149, RNF157, RNF168, RNF20, RNF220, RNF24, RNF34, RNF40, RNF44, RNF7, RNH1, RNPC3, RO60, ROBO3, ROCK1, RP2, RPAP3, RPL21, RPL39L, RPP40, RPRD1A, RPS21, RPS24, RPS6KA3, RPUSD2, RRAGA, RRAGC, RRM2B, RRP1B, RRP8, RSBN1, RSPRY1, RSRC2, RSRP1, RTF1, RTKN, RTL10, RTL6, RTL8A, RTN3, RTN4, RTP4, RUNDC1, RUNX1, RUSF1, RUVBL1, RWDD2A, RXRA, RXRB, RYK, S100A11, S1PR3, S1PR5, SACM1L, SAFB, SAMD4B, SAMD9, SAMSN1, SAP30, SAR1A, SAR1B, SARS2, SAV1, SAYSD1, SCARB2, SCO1, SCOC, SCPEP1, SCYL2, SCYL3, SDCBP, SDE2, SEC22C, SEC23B, SEC24B, SEC24D, SEC61G, SECISBP2L, SELENON, SELENOS, SEMA4C, SENP2, SEPTIN6, SEPTIN7, SERPINA10, SERPINB10, SERPINB2, SERTAD1, SERTAD2, SERTAD3, SETD1A, SETD1B, SETDB1, SETMAR, SFT2D3, SFTPD, SGSM2, SGTB, SH3BGRL, SH3BP5L, SH3KBP1, SHC1, SHFL, SHOC2, SIAH1, SIAH2, SIGMAR1, SIKE1, SIMC1, SIPA1, SIRT7, SIX4, SIX5, SKIC2, SKIC8, SKIDA1, SKP2, SLAMF6, SLBP, SLC10A4, SLC11A1, SLC13A2, SLC15A3, SLC15A4, SLC16A5, SLC20A1, SLC20A2, SLC22A15, SLC22A16, SLC25A19, SLC25A20, SLC25A22, SLC25A24, SLC25A25, SLC25A29, SLC25A36, SLC25A38, SLC25A40, SLC25A43, SLC25A44, SLC26A6, SLC27A3, SLC2A4RG, SLC2A9, SLC30A1, SLC31A1, SLC31A2, SLC33A1, SLC35E1, SLC35E3, SLC39A6, SLC3A2, SLC40A1, SLC51A, SLC52A2, SLC67A1, SLC71A2, SLC75A1, SLC7A1, SLC7A5, SLC9D1, SLF2, SLTM, SLU7, SLX4, SMAD5, SMARCB1, SMARCC1, SMARCD1, SMDT1, SMG5, SMG9, SMIM1, SMIM13, SMIM19, SMUG1, SNAI1, SNAP23, SNAP29, SNAPC1, SNAPIN, SNIP1, SNN, SNRK, SNRNP25, SNRNP27, SNRNP35, SNRNP70, SNRPB, SNU13, SNUPN, SNX1, SNX10, SNX11, SNX16, SNX4, SOCS4, SORD, SOWAHC, SOX13, SOX4, SP1, SP110, SPAG7, SPAG9, SPAST, SPATA2, SPATA24, SPATA31A1, SPECC1L, SPG11, SPHK2, SPI1, SPNS1, SPOP, SPOUT1, SPRTN, SPRY1, SPRY2, SPRYD3, SPSB2, SPTSSA, SPTY2D1, SQLE, SQSTM1, SREBF1, SREK1IP1, SRF, SRP54, SRRD, SRRM2, SRSF4, SRSF5, SRSF6, SRSF7, SSB, SSH3, SSU72, ST3GAL5, ST8SIA4, STAM, STARD3NL, STARD5, STARD7, STAT1, STAU1, STEEP1, STING1, STK17B, STK38, STOM, STRAP, STX11, STX12, STX1A, STX2, STX5, STX6, SUFU, SUGP2, SUN1, SUPT4H1, SUV39H1, SV2A, SVBP, SWAP70, SWSAP1, SYT16, SYVN1, SZRD1, TADA1, TADA3, TAF1C, TAF7, TAGAP, TAGLN, TALDO1, TARBP2, TASL, TASOR, TBC1D10A, TBC1D15, TBC1D20, TBC1D31, TBC1D8, TBK1, TBL1X, TBL1XR1, TBPL1, TBX18, TCEA3, TCEAL9, TCF25, TCFL5, TCP1, TCTN3, TEAD2, TEAD4, TEDC2, TEF, TENT4B, TENT5A, TESMIN, TEX19, TEX2, TFB2M, TFIP11, TGFB1I1, TGFBR3, TGIF1, TGIF2, THAP1, THAP7, THBS4, THEM6, THOC6, TIA1, TIGD7, TIMCC, TIMELESS, TIMM17B, TIMP1, TIMP2, TIPARP, TIPE2, TJAP1, TK1, TLR7, TM2D2, TM2D3, TM9SF2, TM9SF4, TMED1, TMED2, TMED7, TMEM115, TMEM138, TMEM169, TMEM174, TMEM18, TMEM185B, TMEM238, TMEM245, TMEM248, TMEM256, TMEM259, TMEM263, TMEM268, TMEM39A, TMEM39B, TMEM51, TMEM87A, TMEM91, TMF1, TMIGD3, TMSB15B, TNF, TNFAIP1, TNFAIP3, TNFAIP8, TNFRSF10B, TNFRSF12A, TNFRSF21, TNFSF10, TNFSF14, TNFSF9, TNPO1, TOB1, TOGARAM1, TOR1AIP2, TOR1B, TOX4, TPGS2, TPMT, TPP2, TPRG1L, TRABD, TRAF3IP2, TRAPPC1, TRAPPC11, TRAPPC13, TRAPPC2B, TRAPPC4, TRIB3, TRIM21, TRIM23, TRIM24, TRIM35, TRIM52, TRIM68, TRIM8, TRIP12, TRIP6, TRMO, TRMT10C, TROAP, TSC22D1, TSC22D2, TSEN34, TSEN54, TSLIG3A, TSPAN10, TSPAN17, TSPAN32, TSPO, TSPYL1, TSR2, TTC13, TTC19, TTC31, TTC32, TUBD1, TUFM, TUFT1, TUSC1, TUSC2, TUT7, TXLNA, TXNDC11, TXNRD1, TYK2, TYSND1, TYW2, U2AF2, UAP1L1, UBA3, UBAP2L, UBE2C, UBE2E1, UBE2H, UBE2I, UBE2M, UBE2Q1, UBE4A, UBIAD1, UBP1, UBTD1, UBXN7, UEVLD, UGCG, UNC119, UNK, UPF3B, UQCC2, UQCC4, UQCRB, URB2, URGCP, URM1, UROS, USP10, USP2, USP32, USP35, USP38, USP4, USP42, USP48, USP5, USPL1, UTP15, UTP3, UVSSA, VAMP4, VARS1, VCAN, VCF2, VCPIP1, VCPKMT, VEGFA, VMP1, VPS26A, VPS33B, VPS37A, VPS37C, VTI1A, VWA5A, WAPL, WAS, WASHC1, WASL, WBP2, WBP4, WDCP, WDR12, WDR18, WDR26, WDR33, WDR4, WDR43, WDR47, WDR49, WDR53, WDR77, WDR90, WFDC10B, WHAMM, WTAP, XKR8, XRCC5, XRCC6, XRN2, XXYLT1, XYLT2, YARS2, YDJC, YIPF1, YIPF5, YJU2, YME1L1, YPEL2, YTHDC1, YTHDF2, YWHAZ, ZBED3, ZBED5, ZBTB10, ZBTB14, ZBTB2, ZBTB21, ZBTB3, ZBTB34, ZBTB43, ZBTB45, ZBTB46, ZBTB5, ZBTB9, ZC3H12A, ZC3H15, ZC3H4, ZC3HAV1, ZC3HC1, ZCCHC24, ZCCHC9, ZCWPW2, ZFAND2A, ZFAND2B, ZFAND5, ZFP1, ZFP3, ZFP36, ZFP36L2, ZFP82, ZFPM1, ZFX, ZFY, ZKSCAN2, ZKSCAN5, ZKSCAN7, ZMYND19, ZNF106, ZNF114, ZNF134, ZNF16, ZNF160, ZNF17, ZNF175, ZNF18, ZNF181, ZNF197, ZNF200, ZNF202, ZNF213, ZNF22, ZNF232, ZNF239, ZNF24, ZNF256, ZNF260, ZNF273, ZNF274, ZNF280A, ZNF281, ZNF296, ZNF317, ZNF320, ZNF324, ZNF329, ZNF331, ZNF341, ZNF35, ZNF358, ZNF367, ZNF383, ZNF398, ZNF410, ZNF420, ZNF426, ZNF428, ZNF429, ZNF430, ZNF431, ZNF451, ZNF460, ZNF467, ZNF469, ZNF470, ZNF48, ZNF484, ZNF500, ZNF503, ZNF511, ZNF512, ZNF513, ZNF518B, ZNF524, ZNF526, ZNF529, ZNF549, ZNF555, ZNF562, ZNF564, ZNF565, ZNF567, ZNF586, ZNF593, ZNF606, ZNF613, ZNF614, ZNF615, ZNF616, ZNF622, ZNF627, ZNF649, ZNF654, ZNF662, ZNF668, ZNF671, ZNF672, ZNF679, ZNF684, ZNF689, ZNF691, ZNF692, ZNF701, ZNF75A, ZNF77, ZNF773, ZNF776, ZNF784, ZNF787, ZNF79, ZNF816, ZNF823, ZNF92, ZNF93, ZNFX1, ZNG1A, ZNG1E, ZSCAN16, ZSCAN2, ZSCAN25, ZSCAN31, ZSCAN32, ZSWIM3, ZUP1, ZWILCH, ZXDA, ZXDB, ZYX
